Paper: PMC8169747 (part 1 of 2)
Gene lists read by software from the paper's tables and supplementary files (Rummagene). Names were converted to human gene symbols, whatever the organism studied; row order is not kept.

Column: 41392_2021_539_MOESM1_ESM.xls-Supplementary_table_1-Upregulation_genes_in_293T_cell
Caption: showed that the expression of many genes had significantly changed (Supplementary Fig. 4a and **Supplementary Table**)  Supplementary tables
Genes (1217): NUP210, TSC22D4, FANCD2, PPM1F, NACC1, NECTIN2, SLC4A2, FXR2, MARK4, RABL6, LRRC20, BBC3, CLSTN3, INF2, RTL10, AAMP, EXOC7, XPNPEP1, TOP1MT, COL4A2, GNG7, RNH1, NFKB2, CHPF2, SMARCD2, HELZ2, EEF1D, CARS2, EIF6, SERPINH1, LYPLA2, ACTR1B, GTF2F1, CIB1, LAMA5, SLC25A29, REEP4, HM13, RPL10, PIM2, TMEM129, CHPF, UBIAD1, MAPKAPK3, HDAC7, WFS1, COL18A1, TCTA, TSEN54, CARMIL2, TOMM34, EFHD1, SH3GLB2, DRG2, DCAF12, MAP3K10, IER3, SLC19A1, SEC23B, MFSD12, RPP25L, OGDHL, JOSD1, PNPO, SNAPC4, RRP1, FAAP100, UQCC1, HMOX1, GTPBP2, CRTAP, AP2A1, ASIC1, GRK2, TKFC, HLA-C, ZFTA, MLF2, LIMD2, ATP5MC1, ABCA3, ZNF581, PTK7, WDR59, NKX2-5, PYGB, IVD, MPI, MSI1, PSME1, BEX3, FASTK, KCNG1, CRABP2, RNF41, LGMN, NSMF, VASH1, NHSL3, TRAF7, UNC119, TSPO, SKIC8, LZTS3, MIDEAS, KMT5C, ADAM11, CPNE1, SPR, NUDC, CAD, UCP2, TFE3, LRRC47, MBOAT7, P3H4, PATZ1, DPYSL5, ADCY3, QDPR, CCDC28B, ETNK2, RNF123, MFGE8, ADISSP, LLGL1, FLNC, PARVB, IPO13, MAPK8IP2, SELENON, ESS2, PDCD7, BTG2, MED24, CDK5, SNU13, CERCAM, MPV17, PEX5, KCNQ2, RRP12, SERPINF1, IRAK1, ORAI2, MPP2, UBXN11, QNG1, MICALL1, EPHX1, SELENOO, ITM2C, FIBP, ATP6AP1, LIMK1, VPS37B, MAX, UBE2Q1, ARL16, NFKB1, SELENOM, MYL6, TMCO6, FAM117A, PRKACA, NFIX, SPTBN2, IGSF3, VPS18, PGAP4, SBF1, DEDD2, QTRT1, CERK, ZYX, ICAM5, LTBP4, HMX1, PLPPR2, CISD3, FN3KRP, ZNF589, ZMYND19, SIPA1, TWNK, NKIRAS2, CCDC71, FBLN1, ABCC5, ZNF579, IGHMBP2, LITAF, FBXL19, WNK2, HYOU1, RHBDF2, NECAP2, GIPC1, PHKG2, RAB35, IFNGR2, PRAME, BIRC5, CHEK2, CD151, MYADM, MAP2K3, TRABD, SSR4, TSPAN15, FUOM, LPCAT4, VEGFB, GAA, RILPL2, RIMS4, BOP1, DCAKD, ENTR1, KLHL18, SLC12A7, CAMKK2, HAPLN3, CPT1A, STARD3, CDIPT, KIF1C, TRIM14, OGDH, TOLLIP, DUSP9, ARID3A, EGFL7, SH3PXD2B, CNP, CHTF18, POLR2E, RAB32, ACAD8, TUBA1C, IBA57, TMEM132A, EPHB4, BAIAP2, EML3, WDR90, NICOL1, UROD, TSPAN4, FKBP10, LOC122513141, VASP, ILRUN, PLCB3, SERINC2, CCND3, DUS1L, RAB5IF, RPUSD1, SHISA5, NF2, GGT7, SLC43A1, HGS, PYM1, PDCD6, ARHGEF1, PDIA4, NAB2, PKMYT1, TRAP1, TMEM141, GALNT18, STK25, ACADVL, TMEM120B, JPH3, DGAT1, PLEKHH3, ACAP3, PLOD3, USP11, ALDH1B1, KRT8, SNX12, CCDC8, TATDN2, ATP6V0D1, THOP1, MECR, PHYKPL, ABR, MAPK8IP3, TPST2, EMP3, CIC, SNAP47, CYBC1, PCK2, EXOC4, CEP131, CHD4, FDXR, MEX3A, VPS53, ADGRA2, NCDN, RAB40B, STRN4, KIRREL1, CD276, PRICKLE3, SIRT7, CAPN1, PFKL, FLAD1, CPSF1, SPECC1, EPOP, SUPT7L, RPS6KA4, SPEG, JAG2, DRG1, ADCY6, POMT1, SPARC, CAND2, SLC29A1, LDB1, ELOF1, AHSA1, UNKL, FHIP1B, PCED1A, FUZ, CYFIP1, TM7SF2, PXDN, CSK, PIDD1, ATP13A2, UHRF1, NDUFV1, SCARB1, CHID1, TSC2, NAXE, USP20, FAM171A2, LAMTOR5, LAMTOR4, NISCH, ARRDC1, PDLIM7, DHCR24, SPATA2L, DCXR, LAMTOR2, TRMU, SAFB2, TMEM115, BAD, ULK3, PLOD1, PITPNM1, GFUS, SLC44A2, CDT1, COX5B, GRINA, ADGRL1, CENPT, PYCR3, NQO2, NPDC1, PRCP, TIMELESS, LRP5, METRN, COMT, MLX, HMCES, AKR7A2, ITPR3, NOL6, EMILIN3, TELO2, NEURL4, LAMB2, RAB5C, TUBB6, SLC25A39, CAMK2G, CEP170B, PER1, AKAP17A, MAD1L1, NKD2, PGAP6, PLIN3, CIAO2B, WIPI2, TUBGCP6, HES6, MTCL2, NCS1, SEPTIN6, GDI1, SELENBP1, PIEZO1, HPS1, GRN, GATD3, PTPRS, NDUFB9, EVI5L, SLC25A10, NCKAP5L, ZCCHC12, EMILIN2, GNG4, ARHGEF2, PSKH1, NOSIP, CCDC106, OGG1, SAMM50, STX5, ARF3, G6PC3, URB1, PPM1G, MAU2, TONSL, SYNGR2, PPP6R2, ZFYVE27, NPTX1, CD9, ALDH2, PEA15, COLGALT1, DGCR2, TRIAP1, IGF2R, SND1, IRGQ, JUP, SEZ6L2, CCM2, TBKBP1, CES2, SFXN2, ATRIP, EFHD2, VANGL2, BCAS3, INTS5, MAN2B1, SNTA1, BCS1L, RPS19, YKT6, BAK1, RPS19BP1, RUSF1, METTL26, SPPL2B, ADAM15, SYNGR1, PGM1, CARD10, MRPS21, RFXANK, AKR1A1, TK1, PLAT, NT5DC2, TBL3, TUBB2B, IFRD2, ANXA11, MOCS1, CUEDC2, NEK9, RPS6KA1, CAMKV, CEP164, SIPA1L3, FOXRED1, CENPX, USB1, NR2F6, TPD52L2, GUK1, CENPB, PCSK1N, GRAMD4, NSUN5, KRT18, PLEKHG3, CALR, CHTF8, B3GAT3, NUDT19, DNMT3B, WWC1, FAHD2B, ERFE, EEF1A2, TST, EXOC3, NLGN2, SERPINB6, MCRIP2, INPPL1, FARSA, ATP5PD, PICK1, ATP8B2, MYL6B, UBE2J2, DFFA, THOC3, CKAP4, ALX4, TIMP2, CC2D1A, SRC, TMSB10, ZDHHC8, ABCF2, AKT1, PEX16, DMKN, SKIC2, PDCD11, PGAP2, FLII, CBR1, TMT1A, SCPEP1, MAP7D1, NIPSNAP1, FBXO41, BBLN, SALL2, XPO5, FZR1, SBNO2, OGFR, MYH14, RNF215, CACNA1H, GSN, OBSL1, G6PD, PTPA, CCHCR1, NINJ1, IDH2, ATG4B, NXPH4, AP2M1, TBC1D13, PAXX, TTC38, BAX, GADD45A, PML, SBK1, CDIP1, AP1B1, GAREM2, PMPCA, CHLSN, TRO, SDF2L1, PLXNA3, PBX2, CHST12, APOBEC3C, PEX26, ATP13A1, CHMP1A, ERBB2, PODXL2, PRR13, TGFB1, MAST2, TBC1D16, MOGS, DPM2, ZC3H3, TRAFD1, SLC38A10, TSPYL2, SLC12A9, GAK, GAL, STEAP3, RAB6B, HDAC5, STX4, MPG, IMPDH1, RIPOR1, GALK1, HDGFL2, TROAP, ISYNA1, CUL7, ENO2, PLCD3, HPCAL1, BLCAP, ECH1, RUVBL1, GNL1, DDX39A, CBY1, CCDC124, STAT3, KCNC4, CHCHD10, ITPA, RHBDD3, EDC3, DDR1, B4GAT1, PSAP, DOCK6, ZNF428, LIG1, PIGQ, SLC35A2, MRPS25, SLX9, GHDC, IGFBP2, MAN1B1, SEPHS2, HMGXB3, CDK18, NHERF2, REEP2, LPCAT1, SHMT1, SREBF1, HYAL2, STOM, METTL13, MKNK2, MINK1, IL17RA, MIIP, SUGP1, HDHD3, UNC45A, CBX4, COX5A, SLC50A1, POLR3A, PPFIA3, SH3PXD2A, LTBP3, PLXND1, ARHGEF40, TRAF4, WDR55, MMACHC, MRM3, DNM1, COL27A1, AMBRA1, LRFN1, SIN3B, MACROD1, PALM, MRC2, ZNF444, MYO1C, LRP3, PFKFB4, UMPS, DNAJC5, AP2A2, NECAB3, AKT2, MEGF8, LSS, BET1L, SEC61A1, MEN1, KEAP1, UBXN1, LAGE3, PRKRIP1, SPG7, ZNF335, FCGRT, NEU1, SCAF1, EPN1, DDX49, TBC1D9B, PPP1R12C, FLT4, HARS1, TUBB4A, PRDX2, PKN1, PTMS, PNPLA2, COL4A1, RECQL5, RNF149, GYS1, BRK1, DBNL, CDR2L, PHLDB1, PACS1, NBEAL2, RAB11FIP3, LMF2, KCTD13, CMTR1, GATA2, TNFRSF10B, COPS9, TEX264, CYTH2, CSPG5, LIX1L, IRF3, ACSS1, LY6E, NTN1, LASP1, ARFGAP1, QSOX2, PACS2, NDRG2, AURKA, ZNF74, SYDE1, TUBB2A, FAM3A, DHTKD1, SMYD3, FBXO46, SEPTIN3, RNF114, PLEKHG4, NMRAL1, ATOX1, LARGE2, FSD1, TBC1D22A, MTCH1, BCKDK, NPC2, HTT, CCDC51, MRPS16, COL5A1, RANBP10, RRP9, KIF26A, FTSJ3, SH3BP2, PCSK6, KLRG2, COX15, PNPLA6, PDXP, REXO4, SIRT3, TLNRD1, COPG1, SNX17, PI4KB, PIP4P1, COTL1, CTTN, RPUSD3, KLHL22, COMMD5, TMEM63B, TRIR, DGKQ, ABHD17A, ZER1, AGPAT1, BEX2, QSOX1, GCN1, FGFR4, FLYWCH2, SIRT2, TRIOBP, NADSYN1, INTS1, RTL8B, CCDC85B, SSH3, PLTP, RRP7A, FLOT2, BID, IGSF8, SNN, MGAT3, CDC37, UCHL1, ARPC4, WDR54, DCTN2, WHRN, PNMA8A, TIMM50, GMPPA, TRPM4, LIMK2, GSTM3, COL6A2, PRDX5, FAM234A, FAH, GPR137, PLXNB2, PPP1R14A, HMOX2, ATP7B, YIPF2, GFPT2, DAPK3, ADGRB2, TUBGCP2, DMWD, BRI3BP, CD63, TWF2, RHOC, AACS, CYFIP2, TMEM63A, TMEM184B, FBXL6, UBE2C, MATK, MTA1, MRI1, XRCC3, MZT2B, COX14, ELOVL1, PFAS, DUSP1, BEX4, LZTS2, INTS3, TNNT1, PLEC, NPAS1, CCNL2, RETSAT, P3H1, DOHH, NDUFAF8, NUDT16L1, LSR, TPRN, CERS4, NTPCR, GCAT, PYGL, STMN3, HS1BP3, GRK6, MEA1, SHANK3, EFNB1, MIGA2, BCL2L12, TP53, DVL3, PHPT1, PRKAR1B, ESPL1, ITPRIPL1, PROCR, SLC2A4RG, SLC18B1, SURF2, TYSND1, SLC29A4, THRA, TOM1L2, HILPDA, CMBL, QARS1, C1orf122, CLCN7, ENGASE, DCTN5, TSPAN33, QPRT, TRMT2A, RTKN, RITA1, NXN, SQSTM1, SDC3, UQCC4, DCTPP1, ADCK2, QPCTL, ERGIC1, ECHS1, POLD1, MAN2C1, RARG, MAP2K2, ASB13, ABCC1, GAMT, MARVELD1, TAGLN2, ATP5F1D, BLVRB, SORD, TMEM121, FLNA, PLD3, GLB1, TRMT1, CORO1B, AIF1L, LRFN4, MRPS12, MYH9, SEMA6B, TTLL12, AURKB, TCF3, ASB6, BIN1, PALD1, PLPPR3, ADPGK, DDX19A, NABP2, RNPEPL1, LRP1, SLC25A3, SENP3, ATG2A, CYBA, ACADS, B3GALT6, MARK2, PIGG, AGRN, ATAD3B, TAF1C, IP6K1, IRF2BP1, UROS, R3HDM4, NOTCH3, PGLS, AP5B1, TSEN34, EML2, ZNF512B, PSRC1, BEX1, KLF16, PFKP, DOCK1, SLC25A11, GLDC, CREB3, SAPCD2, GPSM1, NUMBL, APH1A, MYO18A, SEC14L1, XRCC1, BPNT1, ALDH5A1, SULF2, CDC25B, CLU, RPTOR, LENG8, CLPB, GRIPAP1, SSBP4, TIMM22, CRAT, CBS, FLYWCH1, KRABD3, GMPR2, PRPF31, PSME2, ZMIZ2, TAF15, HADHB, ENTREP3, CDKN1A, B4GALNT4, BCAT2, LZTR1, GRHPR, ACD, JPT1, NME3, DIRAS1, CPNE2, TLE5, NCLN, NPRL2, DHX37, NOP9, GIT1, ADCY9, CDC42EP1, PSMB5, HOXB13, DEAF1, KIF1A, TBCD, AURKAIP1, PQBP1, ERCC2, PGAM5, PTDSS2, BCAR1, PPIF, CTSH, SEMA3F, C8orf82, ALDH7A1, DBN1, ELL, HDAC1, REEP6, FRMD8, CNN2, NOTCH1, RNASEH2C, JMJD4, ARL8A, MYO9B, CRELD2, SIGMAR1, PNKD, RBM38, PLEKHM2, DCTN1, FOXRED2, CPS1, GSS, HK1, RUVBL2, TRPC4AP, POLE, FBXO22, ZDHHC18, ABCA2, SDC4, SSBP3, LMNA, EPB41L1, POLR3D, ST6GALNAC4, RNF5, CNOT12, TMED9, MVK, TYRO3, PRMT2, FAM53C, RNF157, POLR2G, PPP2R1A, FAAP20, COMMD4, POLR2F, OST4, MARCHF9, FBRS, HSPB1, FKBP1A, DESI1, ARAP1, WDR45, DMPK, PSME3, ACLY, ARFIP2, WIZ, FAM50A, NHP2, FASN, LETMD1, LRWD1, RARA, FNDC10, COL6A1, MGAT4B, BRAT1, GMDS, BYSL, CYB5R1, KIF7, PELP1, DGKZ, APEH, PYCR1, CNNM4, TMEM161A, MIB2, MYPOP, ZNF282, ZDHHC24, RIC8A, DDRGK1, NIBAN2, SELENOW, SUPT5H, TSR3, PREB, SMARCD3, GDF11, BCAM, IFFO1, CLK3, APBA3, TRIP6, SGSH, ATG9A, ATAD3A, RAP1GAP2, MAP3K11, KLHDC4, ORMDL3, MSRB1, MCAM, ACSF2, ACAA1, LGALS3BP, GSTK1, SCRN2, JUNB, BLTP2, HAUS5, YIF1B, SLC68A1, RNPEP, SAC3D1, S100A11, PPP1R13B, ZBTB7B, SDC1, SCARF2, WDR81, B4GALNT3, COQ8B, NAGA, TYK2, ASMTL, PCYT2, ABCB8, ECI1, EIF3C, RBCK1, ALDH16A1, PPP1R13L, TUBA1A, RFNG, ABCF3, TMEM259, DENND1A, SURF6, AGPAT2, PES1, MAPK12, BRF1, AEN, IQGAP3, TPCN2, GRAMD1A, ANTKMT, POLRMT, GPRASP2, RCCD1, LLGL2, SGSM2, CCDC86, MYBBP1A, HLA-B, STXBP1, TTYH3, FOXP4, ATG7, NUCB1, CGN, ABHD14B, RPS9, SLC35F6

Column: 41392_2021_539_MOESM1_ESM.xls-Supplementary_table_1-Unnamed_12
Caption: showed that the expression of many genes had significantly changed (Supplementary Fig. 4a and **Supplementary Table**)  Supplementary tables
Genes (1215): SLC25A39, TRIOBP, PHLDB1, ESPL1, PES1, SGSM2, CMTR1, SNN, ETNK2, GFUS, CPSF1, AP2A1, ARHGEF2, SLC43A1, CENPB, SPEG, TIMM50, MYL6B, SPR, HGS, ZNF428, SLC35F6, ITPR3, METRN, TIMELESS, KLHL22, KRT18, JUNB, ASB6, RUSF1, COX5A, MLF2, PALM, ZFTA, LLGL1, CDIP1, YIPF2, MAU2, WDR54, MAPKAPK3, UBE2J2, PPM1G, RRP1, PPP6R2, MPV17, PTMS, DBN1, TIMM22, CBX4, ABR, IDH2, DPYSL5, AGRN, B3GAT3, GAREM2, STARD3, GRAMD4, GAMT, SPECC1, TOM1L2, PYM1, LPCAT1, SSR4, PIGG, RNF41, DRG1, TOP1MT, UNKL, TRMT2A, DDX39A, HDAC1, LGMN, WWC1, SLC68A1, CPS1, MYH9, PPP1R13B, JPH3, LSS, RPS9, FNDC10, PLXNA3, RRP7A, ACTR1B, PATZ1, NBEAL2, CHLSN, SIPA1, UNC45A, RRP12, ATG7, LAMB2, RPUSD3, PML, RRP9, GRK2, DENND1A, SPARC, SIRT3, DGCR2, PALD1, DHX37, CCHCR1, WDR55, IGHMBP2, NUDT16L1, ABCC1, SLC25A3, LLGL2, JPT1, CHCHD10, CPT1A, IBA57, GIT1, SSBP3, NPC2, MRPS25, ADCY9, FBXO41, FBXO46, BIRC5, NECAB3, MAP3K10, LYPLA2, SUPT7L, SLC44A2, LTBP3, RIC8A, BAD, SLC35A2, PCYT2, FAHD2B, KIF7, GTF2F1, GRN, LMF2, CLK3, LRP1, NME3, LDB1, MIDEAS, ANXA11, MSRB1, BAX, NECAP2, SEZ6L2, EIF3C, CDC37, PSRC1, TRAF7, OBSL1, THRA, ATP6AP1, PIP4P1, NPDC1, PFKFB4, QPCTL, GALNT18, ORAI2, PQBP1, DAPK3, FLNA, CLCN7, TSPYL2, PLAT, SNAPC4, PNPLA2, ABCF2, ASB13, NKD2, RUVBL1, LRRC47, ENGASE, CSPG5, DCXR, XPO5, BRK1, PTPRS, MEX3A, CHTF8, TOMM34, FOXRED2, ATP5F1D, MYBBP1A, TRAF4, CBR1, PLPPR2, MFGE8, ADISSP, INTS1, MCAM, NHERF2, HYOU1, SDF2L1, COPS9, ITPRIPL1, SHMT1, RNH1, ECI1, MYH14, NECTIN2, XPNPEP1, SHISA5, USP11, THOC3, ORMDL3, KIRREL1, RITA1, GRAMD1A, TSPO, COMMD4, ST6GALNAC4, FAM171A2, CACNA1H, DPM2, RHBDF2, AP2A2, P3H1, TRIP6, RNPEPL1, PEX26, SELENON, TNFRSF10B, PPP1R14A, NCDN, FBLN1, ARFGAP1, NABP2, PDCD7, TSPAN15, TRIM14, CDT1, GPRASP2, CORO1B, PXDN, MAN2C1, PACS2, TAGLN2, CHMP1A, SIRT7, STX4, GADD45A, DIRAS1, ERFE, SCARF2, MGAT3, YKT6, SDC1, B3GALT6, RCCD1, EPB41L1, EGFL7, MAP3K11, EFHD2, SMYD3, IRGQ, ERCC2, HARS1, PLOD3, NDRG2, FUOM, TRAP1, ACADS, RNF114, CNN2, MYO9B, CERCAM, PACS1, IVD, SELENBP1, LAMTOR2, RNPEP, TMEM141, FOXRED1, UROS, BLCAP, EPHB4, ZDHHC18, INTS3, B4GALNT3, MCRIP2, AMBRA1, CDK18, GLDC, TMEM121, FXR2, EXOC7, NDUFV1, ALDH2, METTL26, LAMA5, UHRF1, FLAD1, HMX1, UBE2C, CGN, GPR137, PTPA, SLC25A11, NUDT19, SIN3B, XRCC1, NSMF, TTC38, MAP7D1, BID, WNK2, COX14, ATP13A2, CD276, AKT1, SQSTM1, LZTS2, MEN1, MYPOP, GMDS, ADCY6, TBC1D16, CHPF2, REEP2, ESS2, DCTN5, DCTN2, MRM3, BEX4, ARF3, RPS19BP1, FBXO22, HTT, TMEM259, RNASEH2C, FBRS, AURKB, MARK2, IPO13, MVK, SKIC8, SIRT2, MAPK12, ABCA2, GGT7, CARS2, CD9, PPP1R13L, MAST2, TRIAP1, RAB6B, MPI, TRO, HAPLN3, ZFYVE27, BCAR1, ENTR1, MPP2, SFXN2, PRR13, ATRIP, PYCR3, SEC61A1, SBF1, CSK, AKR7A2, ADCK2, GSTK1, AP5B1, ZYX, PYGL, COL5A1, MAN2B1, ADGRB2, ORAI1, FRMD8, MARK4, PRDX5, PSKH1, TWNK, ULK3, EPN1, DCAF12, CAMKV, RTL8B, GAK, TSR3, AAMP, CRAT, BAIAP2, ARRDC1, ADGRL1, TBC1D13, MOCS1, CLU, CRABP2, CDIPT, GRHPR, ERBB2, UCP2, B4GAT1, NT5DC2, PIGQ, OGDHL, AP1B1, LRP5, NAGA, ILRUN, UBE2Q1, NCLN, CTTN, AKR1A1, PER1, HLA-C, CEP164, CARD10, DGAT1, HK1, CCDC124, SLC4A2, TSPAN4, MRPS12, ANTKMT, ERGIC1, C1orf122, GRK6, EEF1D, GPSM1, FZR1, WFS1, HPCAL1, EEF1A2, TNNT1, RFXANK, TMSB10, ZBTB7B, TEX264, RFNG, XRCC3, PMPCA, ABCB8, RETSAT, TUBGCP6, TST, AEN, TYK2, HS1BP3, COX5B, BLTP2, ACAP3, SRC, PRKACA, PIEZO1, COL27A1, RAB40B, ATP6V0D1, MAD1L1, ATG9A, COLGALT1, IGSF8, MIGA2, ARL16, DDX19A, PLTP, TAF1C, LPCAT4, PPM1F, DDR1, FBXL6, DDRGK1, BEX1, EMILIN3, HMGXB3, MAPK8IP2, COQ8B, SLC38A10, SMARCD3, SAC3D1, SEPHS2, MAPK8IP3, CAD, HOMEZ, PDXP, NFKB2, PDCD6, CEP131, TSEN54, PTK7, LRFN1, CDR2L, AGPAT1, SMARCD2, NPAS1, TK1, ATP13A1, SH3PXD2B, PRPF31, USP20, GUK1, PRCP, PNKD, CALR, HSPB1, PLXNB2, FLYWCH2, TMCO6, DHCR24, PEA15, PRAME, MICALL1, SH3PXD2A, ZMIZ2, CCDC86, PIM2, TBC1D22A, BPNT1, DNMT3B, PGLS, ATP7B, EPHX1, CHD4, CMBL, CYBC1, PRMT2, SH3BP2, GNG4, HELZ2, BCKDK, BLVRB, MYADM, SULF2, CAMK2G, ACSS1, ABHD14B, DEAF1, WDR81, RNF215, PPFIA3, PRKAR1B, TUBB4A, ZNF512B, MAX, POLR2G, ZDHHC8, CYTH2, SYNGR2, NICOL1, CCDC51, DDX49, KIF1A, POLR2E, SPPL2B, KRT8, OGG1, COMT, SAFB2, LRWD1, IQGAP3, EFNB1, RHBDD3, SH3GLB2, NR2F6, CAND2, ALX4, R3HDM4, PSMB5, UCHL1, TRMU, PLEKHM2, PODXL2, THOP1, NOSIP, PCSK1N, SELENOM, SSBP4, METTL13, COPG1, PHPT1, NISCH, VPS18, CIAO2B, LZTS3, TMEM63B, PEX5, ELL, TCF3, LAMTOR5, OST4, PLEC, AHSA1, SLC29A4, TUBB2A, GDI1, TRAFD1, CES2, TOLLIP, LAGE3, NTN1, RUVBL2, SEC23B, NOTCH3, CDC25B, REEP6, PRDX2, CNNM4, DVL3, PDCD11, IER3, LGALS3BP, NAXE, PNPLA6, NOL6, SUPT5H, TLNRD1, MFSD12, SYNGR1, APOBEC3C, ACADVL, ZNF444, BOP1, NHSL3, TKFC, EPOP, TSC22D4, ZNF579, EVI5L, PLD3, RAB32, MED24, PGM1, MYO18A, QDPR, BBC3, TRPC4AP, FAH, EXOC3, POMT1, SNTA1, POLE, FSD1, FUZ, PFAS, FOXP4, PPIF, ADGRA2, BCAT2, TPCN2, CYFIP2, TUBB6, SNU13, GHDC, NINJ1, SORD, ABCA3, AURKAIP1, TMEM132A, RPS6KA1, UQCC4, SGSH, CENPX, FLII, NEK9, ZC3H3, FAAP100, VEGFB, STEAP3, PLIN3, NIBAN2, HMOX1, MEA1, PYCR1, CBY1, ECHS1, SLC25A29, SYDE1, PPP2R1A, ELOVL1, RAB5C, SLC25A10, REXO4, RPL10, ARFIP2, GTPBP2, GCAT, DUS1L, SLX9, GAA, SPTBN2, SDC4, RECQL5, BCAS3, DCTPP1, IFFO1, COTL1, UBXN1, ADCY3, PAXX, ITM2C, PIDD1, TMEM120B, NOP9, QTRT1, CRTAP, UMPS, SERPINH1, MINK1, RNF123, FLOT2, BRI3BP, MRI1, KLHDC4, MTCH1, TSPAN33, AP2M1, SBNO2, NKX2-5, TUBB2B, NUCB1, SDC3, LY6E, PSME2, RNF5, UNC119, TBKBP1, PCK2, PARVB, SPATA2L, STMN3, ZNF581, DEDD2, LIMD2, NSUN5, C8orf82, DFFA, GSS, HDAC7, DOCK6, CD63, RPUSD1, RARA, QSOX1, CUL7, CLSTN3, FAM53C, IRAK1, TYSND1, PDIA4, COL6A1, NDUFB9, HM13, CCND3, KMT5C, PROCR, PFKP, TONSL, TBC1D9B, MLX, CCDC85B, CHID1, RTL10, PELP1, NF2, BRF1, TRMT1, LSR, ARPC4, DCTN1, ALDH5A1, MSI1, LITAF, PHKG2, NMRAL1, TRABD, TATDN2, CDC42EP1, SEMA6B, UBIAD1, MAP2K3, PKMYT1, WDR45, KRABD3, TMT1A, SREBF1, HDHD3, FKBP1A, RAB5IF, IFRD2, ENO2, STX5, NACC1, CD151, BCAM, ABHD17A, RNF149, PEX16, LETMD1, NQO2, KIF26A, HMOX2, MIIP, POLD1, CRELD2, GFPT2, FLYWCH1, PLCD3, LIMK2, UROD, RTKN, AACS, NFKB1, SAMM50, MRPS16, ALDH7A1, RNF157, POLR2F, HOXB13, KLRG2, TROAP, BRAT1, BIN1, KCNQ2, FGFR4, FAAP20, NXN, FN3KRP, STXBP1, KLF16, B4GALNT4, GNL1, HMCES, BEX2, BCL2L12, RILPL2, DMWD, RAP1GAP2, PPP1R12C, ENTREP3, TMED9, MRC2, IGSF3, CCM2, SEC14L1, ALDH1B1, PLEKHG4, NEU1, HAUS5, IMPDH1, STRN4, PGAM5, PLXND1, POLRMT, DMKN, MEGF8, CERS4, CBS, GALK1, HILPDA, PSME1, GSTM3, SCAF1, SCRN2, RABL6, NLGN2, PSAP, MBOAT7, GMPPA, COMMD5, TPST2, G6PC3, FASTK, TPRN, ZMYND19, PCED1A, CDKN1A, ADPGK, SALL2, LMNA, COL4A2, IL17RA, MYL6, POLR3D, NADSYN1, INF2, SCPEP1, SLC12A9, LARGE2, TMEM161A, TTYH3, TSC2, RPS6KA4, UQCC1, ASIC1, TIMP2, SHANK3, PI4KB, PNMA8A, TRIR, ZER1, VPS37B, PNPO, WDR90, GIPC1, TWF2, CHST12, SEMA3F, SURF2, NOMO2, SURF6, HPS1, ITPA, TLE5, ELOF1, DUSP9, PRICKLE3, TMEM115, VASP, RIMS4, SLC2A4RG, CYB5R1, LRFN4, PLEKHH3, BBLN, MMACHC, PCSK6, KCTD13, CCDC71, RAB11FIP3, PKN1, ATG4B, YIF1B, ACAD8, FAM50A, MTCL2, STOM, PRKRIP1, BEX3, MPG, NCS1, ATP5MC1, PITPNM1, COX15, RBM38, LIX1L, TGFB1, SLC50A1, PLCB3, TRPM4, ZCCHC12, SBK1, SSH3, VASH1, BCS1L, FLT4, MARVELD1, REEP4, TFE3, FARSA, ZDHHC24, ABCF3, JAG2, BET1L, TBL3, AKT2, RANBP10, DNM1, TBCD, KLHL18, LASP1, FLNC, APBA3, MACROD1, NUP210, FHIP1B, CPNE1, HDAC5, TSEN34, INTS5, GAL, FIBP, PICK1, SIPA1L3, RBCK1, MATK, PDLIM7, CHPF, PFKL, DMPK, HADHB, PHYKPL, GCN1, GLB1, ECH1, NUDC, SENP3, FTSJ3, GRIPAP1, ACLY, P3H4, CIC, TMEM129, ACAA1, SLC18B1, MECR, ARID3A, ATAD3B, SND1, TPD52L2, SELENOO, FANCD2, URB1, AURKA, NHP2, RPP25L, EXOC4, MKNK2, WHRN, CAMKK2, CISD3, IFNGR2, COL6A2, QNG1, TUBA1C, MGAT4B, HES6, DHTKD1, ISYNA1, MRPS21, CLPB, SERINC2, SIGMAR1, TAF15, APH1A, JOSD1, WDR59, DCAKD, ATAD3A, LRP3, PLOD1, ARHGEF40, QPRT, CNOT12, NCKAP5L, CARMIL2, ALDH16A1, SNX17, DGKQ, POLR3A, MOGS, HLA-B, CCNL2, ARHGEF1, CKAP4, SLC12A7, GDF11, G6PD, TP53, PBX2, KEAP1, IRF3, SAPCD2, LIMK1, KCNC4, IP6K1, ACD, DBNL, DOCK1, EFHD1, BTG2, DGKZ, SLC19A1, SKIC2, TMEM63A, NKIRAS2, FDXR, PREB, LZTR1, STK25, FAM234A, AGPAT2, APEH, AKAP17A, CIB1, MAN1B1, CCDC28B, CCDC8, MTA1, CHEK2, ZNF335, EIF6, ADAM11, MZT2B, CERK, CDK5, BYSL, SCARB1, WIPI2, SERPINF1, COL4A1, CC2D1A, PTDSS2, CYFIP1, TYRO3, IGFBP2, BAK1, GYS1, SPG7, TUBA1A, PLEKHG3, RARG, EML3, SERPINB6, TUBGCP2, DOHH, ATP8B2, LENG8, COL18A1, PGAP6, PLPPR3, S100A11, TMEM184B, ACSF2, JMJD4, ARL8A, NPTX1, SNX12, NFIX, CYBA, ARAP1, INPPL1, VANGL2, SUGP1, IRF2BP1, EDC3, TM7SF2, KCNG1, CAPN1, HYAL2, FBXL19, ADAM15, SLC29A1, MAP2K2, EMP3, CTSH, RPTOR, SELENOW, GATA2, CUEDC2, ATOX1, JUP, ZNF589, FASN, GRINA, MIB2, STAT3, VPS53, NIPSNAP1, HDGFL2, DRG2, DNAJC5, NTPCR, TTLL12, NPRL2, ATP5PD, AIF1L, IGF2R, KIF1C, PGAP2, GATD3, FAM117A, LTBP4, QSOX2, OGDH, PSME3, NUMBL, CNP, OGFR, WIZ, NEURL4, CHTF18, CENPT, EMILIN2, PYGB, FKBP10, EML2, RPS19, ZNF282, NDUFAF8, NXPH4, DESI1, TELO2, GNG7, FAM3A, TCTA, GMPR2, MYO1C, USB1, RHOC, UBXN11, GSN, LRRC20, PGAP4, LAMTOR4, ASMTL, ATG2A, ABCC5, LIG1, RAB35, DUSP1, CEP170B, ZNF74, NAB2, RIPOR1, CCDC106, ICAM5, CPNE2, FCGRT, SNAP47, CREB3, NOTCH1
